Gene lists read by software from the paper's tables and supplementary files (Rummagene). Names were converted to human gene symbols, whatever the organism studied; row order is not kept.

Genes (14): KRT31, KRT17, KRT14, KRT7, KRT5, KRT10, KRT40, KRT3, KRT38, KRT34, KRT18, KRT23, KRT19, KRT9
Column: v1.xml-Table_V-Patient_ID

Paper: PMC2596973
